Paper: PMC2574036
Gene lists read by software from the paper's tables and supplementary files (Rummagene). Names were converted to human gene symbols, whatever the organism studied; row order is not kept.

Column: pone.0003615.s001.xls-SuppTable1-Table_S1_The_genetic_variants_analyzed_in_the_current_study
Caption: of the variants selected for study and successfully genotyped (see below) is provided in **Table S1**  The genetic variants analyzed in the current study(0.09 MB XLS)  Click here for additional data file
Genes (46): LTA F13A1 APOE F5 CPB2 F10 FUT3 SELL SELE IL6 FGG NPY SERPINE1 FGB PLAT ACE MTHFR LMAN1 FOXC2 PROC AGTR1 F2 VCAM1 ICAM1 SELENOS IL10 F2R TNF IL1A IL1B LCT ITGB3 F12 CD14 USF1 APOBEC2 THBD CRP FGA F7 KL ITGA2 SELP LPIN1 APOA5 TXNIP

Column: pone.0003615.s003.xls-Sheet1-Table_S3a_Genotype_association_results_for_women_and_men_uncorrected_p-values_for_coronary_heart_diseasea
Caption: and women separately and number of individuals and person years in each genotype group (**Tables S3a–c**)  Genotype association results for women and men (uncorrected p-values) for coronary heart disease (a), ischemic stroke (b) and cardiovascular disease (c)(0.27 MB XLS)  Click here for additional data file
Genes (29): APOA5 F5 F12 CD14 PROC FGA THBD FUT3 ICAM1 APOE APOBEC2 ACE USF1 LTA LPIN1 KL AGTR1 IL6 TNF FGB SERPINE1 CPB2 SELL FGG NPY CRP F13A1 SELENOS LCT
